Paper: PMC11371697
Gene lists read by software from the paper's tables and supplementary files (Rummagene). Names were converted to human gene symbols, whatever the organism studied; row order is not kept.

Column: Table1.XLSX-CT_values-Well_position
Genes (26): ACKR2 ARHGEF15 ATP5PF C12orf57 C2 C3 C4A C5 C6 C7 C9 CENPX DIO2 ELSPBP1 F10 F11 F12 F2 F3 F5 F7 F8 F9 MAB21L3 UBA7 USE1
